Paper: PMC12560932
Source: Rummagene, which extracts columns of genes from supplementary tables. Genes are given as human symbols even where the study used another organism, and not in the table's order.

Column: animals-15-02950.nxml-Table_2-Genes_1
Genes (8): ACACA NNMT IDO2 RPL4 IDO1 TDO2 FASN ACACB
